Gene lists read by software from the paper's tables and supplementary files (Rummagene). Names were converted to human gene symbols, whatever the organism studied; row order is not kept.

Genes (13): BAK1, FANCI, BRCA2, FGFR3, FANCD2, BAX, FANCA, FANCE, FANCL, FANCG, BRCA1, BRAF, HRAS
Column: 13045_2018_679_MOESM1_ESM.docx-1-Gene
Caption: WES was performed in 33 HMCLs of European, American or Asian origin, **1**  Additionnal Analyses and Plots. (DOCX 17568 kb)

Paper: PMC6293660
